Gene lists read by software from the paper's tables and supplementary files (Rummagene). Names were converted to human gene symbols, whatever the organism studied; row order is not kept.

Genes (24): THBD, PTPRC, CS, CCR2, NRF1, GAPDH, CD86, KLRB1, HADHA, IL3RA, CD14, CD38, NCAM1, SLC2A1, CD4, CD19, CD8A, B3GAT1, CEACAM8, OPA1, ENTPD1, ACADM, HK2, OGDH
Column: fimmu-15-1334882.nxml-Table_1-Target

Paper: PMC10902670
